Paper: PMC10566127
Gene lists read by software from the paper's tables and supplementary files (Rummagene). Names were converted to human gene symbols, whatever the organism studied; row order is not kept.

Column: 13046_2023_2849_MOESM2_ESM.xlsx-Table_S2-Table_S2_Primers_used_in_the_study
Caption: 500 ng DNA was used for mouse plakoglobin. Primers are listed in Supplementary Table **S2**  Supplementary Material 2
Genes (11): MT-ND1, MT-CYB, SOX9, MT-ATP6, GAPDH, CCND1, MT-ND2, NR2F1, MT-ND4, TCEAL1, MT-CO1

Column: 13046_2023_2849_MOESM5_ESM.xlsx-Table_S5-Table_S5_DE_genes_in_co-cultured_dormant_C4-2B_cells_by_three_different_pipelines
Caption: v0.61 [51]. The DE lists from all three pipelines were provided in Supplementary Table **S5**  Supplementary Material 5
Genes (893): SLITRK6, OR4P4, KCNIP3, TWIST1, SRF, NECAB1, EGR3, NOVA2, BCL2L2-PABPN1, SLC6A9, TAC4, MLLT10, ASCL1, EPHA4, FAM180B, SEMA6C, JHY, NPIPA9, FER1L6, HCLS1, APOA2, AK7, H3C8, ELAVL4, ZNF302, GNAQ, MTHFD1L, ZNF233, UBE2D4, CFAP107, BIRC3, SLITRK4, LRTOMT, ALS2CL, RAB34, TMEM130, HOXB5, GPR149, ZNF556, COL1A2, KLF17, KCNA2, DPP6, SLITRK5, MOBP, MAP3K14, ABCA1, SPAG17, OR7A17, KL, ZFYVE28, FOXD4L4, PLA2G4D, RANBP3L, ELFN2, CPLX2, HSD3B1, PSAT1, NRP1, OR6F1, LRRTM2, GSTT4, APOBEC3F, AOX1, CNTNAP5, PRSS1, MMP14, POPDC1, LRRC69, HEPACAM, ACOX2, LAMP3, RASL11A, DCD, SCN2A, LUC7L, H2AL3, OR10A2, VGLL3, CCDC170, ZEB2, CERS3, SPRED3, KLF7, TRERF1, SYNPO, NIBAN1, KLF15, LIPG, SP5, SHOX, FGF8, CCNT2, CD3G, NRG1, PLEKHA4, GABRA4, RAPGEF4, SLC17A4, DLX5, LRRC14B, TMEM35A, TCF7, TENM4, GLS, PRKCB, MBOAT1, MPEG1, KCNJ6, TMLHE, PLP1, RAB3C, GLRX, RASL12, RHBDL1, SORBS1, SHC2, PRKAA2, EPB41L3, PCDH9, ZEB1, RIMS2, DAB2, IGFBP3, NKD2, C9orf153, PRRG3, POTEE, ZFP92, AXL, FUT9, PLAG1, SNX20, SPRY2, SPRED2, GAGE13, NRXN1, LOC102724594, DMGDH, CD24, TRPC3, GRIA3, COL16A1, RHOXF2B, PCK2, PTCH2, CMKLR2, NDUFV3, SOX9, UBA7, CHRDL1, FGF11, GPATCH8, CELF5, DENND6B, STRA8, ZBTB7C, S100A6, MARCHF4, BCL11B, ZNF660, PDE3A, PMP2, STC2, COL3A1, PAX6, BRME1, PTPRZ1, FGF9, SACK1C, MROH6, GAPDH, ELAVL3, MFAP5, OR1C1, TEKT4, KCNB1, ACP4, BCAT1, ANK2, ADD2, SIM1, CDH26, AXIN2, GDF15, PCDHA5, TMEM179, PRTFDC1, IQSEC2, PCK1, FGF18, GCNT4, ACTC1, AKAP12, GPR85, PPP1R12B, GDF6, HOXA9, IQCJ-SCHIP1, KRT15, GAD2, COL12A1, ZNF423, CCND2, GNAO1, SIX1, ITGAX, OPRM1, DTNA, FAM177B, P3R3URF-PIK3R3, SPRY4, ALOX12, FAM163A, C10orf53, TNIP3, C10orf71, TAS2R30, RHBDL2, BNIP3, CCNI2, CACNG3, SFRP2, DAPK1, DDIT4, BRINP3, BTN3A3, DLG4, ABCC2, TUBA1A, CD180, STXBP6, TP53TG3C, FOS, LILRB2, GPER1, PTCHD1, NCAM1, FASLG, VCAN, GLRA2, GLP1R, FAM107A, INHBE, SLC4A1, RORA, SKIDA1, SLC4A3, DOK6, PCBP3, ANKRD1, IL7R, NALF1, RAB40AL, SOX11, SMTNL2, WNT4, RSPO1, OR5AU1, ATP10D, TDRD1, NRBP2, RIPOR2, CYP4F2, TMPRSS4, TEAD2, GLRA3, EMCN, HSPB8, DNAJC15, HNF4A, PDE4D, CTH, LYPD4, ZIC2, SHANK1, KCNK10, SOX6, SEMA3B, CDH11, AIDA, RUNX3, ABTB1, CHRM2, GABRA2, FHL1, CCDC74B, NSG1, CNFN, BTNL9, GRIN2B, EPHB6, ZNF713, CD19, EIF3C, ADRA1B, ISLR, SYT5, NR3C1, MEGF6, SAT1, SLC7A11, SYT14, LINGO1, GRID1, FMNL1, BMF, SLC22A9, CDK15, FKRP, RIMBP3C, ST8SIA3, LRRC4, IFI44, SAMD11, JAKMIP2, FLI1, VAMP7, C8G, LIN7B, ERP27, SCYGR4, ZBTB20, EDA2R, TBC1D3I, CYP4Z1, SLITRK2, RAB6D, ZDHHC22, GPR158, KRTAP4-16, KRTAP5-1, PAX4, CABP5, CADPS, FYN, LDLRAD4, IGDCC3, AKAP17A, CALHM5, PLAGL1, NPAS2, RFX6, TFCP2, PLXNC1, KRT26, ANKS1B, LRTM1, PRICKLE4, ARPC4-TTLL3, MINAR2, ANKRD52, ADSS1, SLC1A2, DNAH8, MROH7, CREB5, GABBR2, SNCAIP, CXCR5, ACKR2, TRIM34, GPRC5A, CHRM3, SIX3, ARK2C, LHFPL6, AMPD3, FLRT2, RNF215, GOLGA6L22, RHOBTB1, LBH, GSG1L, EXD3, COL4A1, OPTN, FGF10, GPR137C, SLC2A1, NR2F1, GALR1, RGPD4, BGN, FBXO48, SERPINB1, VSNL1, SEMA3A, PAPPA, LTF, ONECUT3, NPNT, SLC14A1, BTLA, FAP, VASH1, PLCL1, CCNO, KLHDC7B, FCRL5, TMEM74B, CFAP299, BICC1, LMNTD2, PZP, MECOM, TNFSF13B, GGT6, GFRA1, SCN8A, CLDN11, CDH8, MICAL1, DMD, SPARC, OR6B1, MCF2, FUT3, CLU, PPM1N, GAGE12J, ZNF536, TNFRSF13C, HCAR1, CD84, INSIG1, OR2V2, CAMTA1, SRSF10, OR2A12, VCX3A, ISL2, CXCL5, HNRNPA1L3, ASXL3, ASPN, PCDHB16, RGS16, TARM1, PROX1, SYT17, BCL11A, TMEM271, RGPD1, NPIPA7, MYCBPAP, GOLGA6L1, GABRG3, PDK1, ZNF439, XYLT1, GAGE12C, BMP5, KCNJ5, ASNS, SLC9A9, AKT3, CD28, TLR2, RD3, KCNJ15, P3H2, TRIB3, FBLN5, STAT6, PSAPL1, PABPC3, SMIM10L2B, SPEG, PSG1, IGF2BP1, LRP4, C1QTNF1, SESN2, PGGHG, ZNF516, SLC25A36, FLRT1, ADM2, COL1A1, ANXA13, OR8B8, UPB1, CYP1A1, RSPH6A, CCDC74A, MGAT4C, TMEM132B, POPDC2, CHST5, HBQ1, CHAC1, SLC6A17, EBF1, BTBD9, RCAN2, CYP4F3, NEUROD2, ALDH1A1, KCNU1, GPM6A, CLVS2, TRPS1, GPX6, RNF182, GPRIN3, CACNA1A, HLA-DRB5, CADM1, SRRM4, S1PR3, PAX5, MAML2, SLC1A1, TBX15, CADM3, PCDH10, CDKN2B, PCDHB13, CLEC2B, IGF2BP2, CREB3L1, FAM167A, ARL13A, LRAT, DIO2, SEMA5B, ITGBL1, LAMA4, PM20D1, PLCG2, ADAMTS6, MLN, PLEKHG4B, GPR174, NWD1, INSYN2A, PAQR8, GLIS3, PDGFA, FAM9A, TREML2, POU4F2, FRMD4A, PCSK9, CD300E, CYP4F11, PDE7B, KRT80, CXCL14, ARSA, POTEI, RUNX1T1, SLC38A11, SLC8A1, TBC1D10C, PCSK4, FFAR2, ABCG1, HRH2, FXYD6, ZNF366, SLC25A48, RBMS1, STOX2, DDIT3, OR9Q2, CLDN14, ST18, CHST15, PNLIPRP1, DNAJC6, MEF2C, CDC50B, CD93, IL36RN, PLCE1, POSTN, FOXL2, PTPRR, ADRB3, BEST1, ATP5MGL, SRSF5, OLIG2, MTHFD2, SHROOM4, ST8SIA1, LCN12, KCNK2, COL11A1, CRB1, INHBA, GPR26, GAL3ST4, SPARCL1, KCNJ3, PDE1C, PRRX1, OR2A4, SDAD1, TECRL, SALL4, GJA1, MYO15B, WNT7A, PCDH15, TCF4, NTNG2, CAMK2B, GPR143, RGL4, APOBEC3D, SCN3A, CDH2, PAG1, MMP2, GFRA2, DLEC1, GRIA4, ELMO1, SSX2B, GPR21, COL9A1, TRIM2, BAMBI, P4HA1, TOX, MTUS2, EDN2, CA9, SNTN, BBC3, MAST1, PCDHB1, HNRNPA3, SPAG8, TPPP3, LHX9, DAPK2, LANCL3, SLC7A5, KLHL6, PRG4, MYO1F, FIBIN, ZNF521, NEUROD1, CYP26A1, TTBK1, MAS1, TMSB4X, OR51I2, PPFIA4, PIK3CA, ANKS4B, CNTN2, SMAD7, TNR, MAGEA2, ZC3H12A, LURAP1, TMEM198, C11orf21, CNN3, SCD, ICAM3, PARP6, PABPC1L2A, ETV5, LILRA2, FST, ZNF415, CATSPERG, NPTXR, BNC2, ID4, TLE4, BOC, PLD1, LGALS1, MSANTD2, CSNK1A1L, PDE10A, RAB6C, NOS1, CPEB1, THRA, DLX3, ADH1C, NOXA1, LUC7L2, KMO, EBLN2, FOXF1, CLEC3B, NHEJ1, UGT1A7, H3-5, NR2E1, TUBB3, MEIS2, HIVEP3, MBNL2, CNIH3, BAZ2B, SERPINA3, SETD5, ARHGAP9, SPSB1, SRPX2, MAP3K3, GET1-SH3BGR, GBP2, ETV4, GLI2, RGL3, LPO, CDH19, FBN2, KCNJ10, CLDN10, SACK1E, DOCK11, FAM135A, KCNT2, SLC6A19, BHLHE22, CCDC9B, CSF2, STARD8, FCRLA, EMX2, FOXI2, STC1, ADCYAP1R1, PLK2, MAMLD1, DLX6, OR10S1, SKIL, OR1I1, IRAK1BP1, H2AC13, SCN1A, PTCHD4, MACC1, TRABD2B, PLCXD3, NOG, RSRP1, CFAP45, SREBF1, LIX1, KIAA1549L, CACNA1G, BMP4, NLGN4Y, MC2R, ELFN1, MCEMP1, ADCYAP1, ANKRD22, CDH6, GPC4, SAMD9, PABPN1, IQCN, AADACL2, ANKUB1, ANKRD37, ZNF619, STYXL2, FOSB, IL16, EFNA2, LPAR4, DAPP1, SMIM33, NEXMIF, KCNQ3, LRRN1, OR2AG1, CFAP69, GYPA, SPRY3, TNC, CCN5, LAMB4, EPHB2, OSBPL7, CYLC2, PTGS1, CAMK2A, GABRA1, GXYLT2, PHOSPHO1, FRMPD1, GIMAP1, FGF23, PLEKHG1, ACTG2, DPYSL5, SLC1A4, SULF2, PURG, PDE2A, STRN3, DHRS3, ACVR1C, PRDM9, PAQR7, HECW1, AUTS2, PLXNA4, NLGN2, ADIPOQ, SOX5, LDB3, JAZF1, TMEM45A, BACH2, GDPGP1, SSX5, C6orf141, FCN1, TMEM151B, CD40LG, MINDY4, SLC34A3, AHNAK2, RASGEF1B, SGCD, PCDHGA9, ITGB4, NPR3, ITIH4, ULBP2, MEIS3, MSI1, DTX3, GUCY1A2, CDC14A, GREM1, ICAM2, SLC8A3, PRDM14, DCHS2, PODN, CYP2E1, PLD5, H1-4, IGLON5, SLC30A3, RGS2, PITX2, INO80D, KCNMB1, SLC12A5, MDGA1, OR2C3, H2AC16, NPTX1, KITLG, AFG2B, SCRG1, CACNG2, CLIC6, EPS8L1, NRP2, C2CD4A, EPHA7, GAGE12G, DPYD, KIAA0319, SYNPO2L, FGF21, TFAP2B, GABRB2, COXFA4L2, PPARGC1A, TNS1, FOXP2, SLCO4C1, HEMGN, FAM220A, PCDHGA10, CPO, PRSS2, WDR74, TSHZ3, RABL2A, ALDOC

Column: 13046_2023_2849_MOESM5_ESM.xlsx-Table_S5-Unnamed_6
Caption: v0.61 [51]. The DE lists from all three pipelines were provided in Supplementary Table **S5**  Supplementary Material 5
Genes (900): ABCA1, FMNL1, AXL, ELMO1, IFI44, CCDC170, CXCL14, MAGEA2, NALF1, HCAR1, STRN3, ELFN1, SFRP2, EMX2, POTEE, BNC2, EPS8L1, SESN2, TMEM179, OR6B1, GJA1, PLD5, CDKN2B, OR5AU1, GAGE12J, NLGN2, MT-ATP8, SLC25A36, TMEM198, SLC7A5, ALOX12, IQCN, RAPGEF4, DCD, OR2C3, BTNL9, SOX6, BCL11A, LPO, FYN, PLEKHA4, LILRA2, SLC1A2, COL16A1, LRRTM2, ZNF516, MC2R, ZNF233, HBQ1, TMLHE, CYP2E1, NEUROD2, PRICKLE4, CLDN11, RORA, CYP4F3, DNAH8, CLIC6, GPR174, OR1C1, INSIG1, CCDC74B, SACK1C, S1PR3, GABRA4, CPEB1, EMCN, NOXA1, GAGE12C, CAMK2A, DAB2, EFNA2, PLCE1, NRXN1, PHOSPHO1, SPARC, MPEG1, CADPS, KMO, TCF7, CALHM5, TENM4, CCDC9B, SLC6A17, MAMLD1, WDR74, EBLN2, PITX2, CELF5, P4HA1, KLF17, ETV4, SKIL, IGDCC3, OR6F1, TMEM151B, TRPS1, GLP1R, SREBF1, POU4F2, AXIN2, DLX3, COXFA4L2, H2AC16, FAM9A, LAMP3, GPRIN3, NR3C1, SPRY3, KCNQ3, AADACL2, NDUFV3, PCDHA5, COL1A2, SALL4, LRRC4, PTPRZ1, SLC1A1, NR2E1, LRRC14B, ELFN2, SEMA5B, IGF2BP1, GSTT4, CATSPERG, THRA, SLITRK5, H2AL3, CYP4Z1, GPM6A, TUBA1A, ANK2, SORBS1, CNTNAP5, BAMBI, ANKRD22, FLRT2, STRA8, PAQR8, AIDA, AMPD3, FAM220A, KIAA0319, FXYD6, RAB6C, HLA-DRB5, SNX20, RASGEF1B, ISLR, GYPA, PCDHGA9, LIPG, MEIS2, SLC38A11, CYP4F11, KCNJ3, PCSK4, KCNU1, C2CD4A, GPC4, NEUROD1, PCBP3, SPRY4, DAPK1, WNT7A, AFG2B, DPP6, HNRNPA1L3, TOX, IL16, FGF8, RAB6D, COL4A1, FOS, DCHS2, FOXL2, OSBPL7, STOX2, CHRDL1, GPER1, ZC3H12A, GPR137C, VCX3A, CCN5, TWIST1, RFX6, DLX5, INHBA, KRT15, GABRA2, PZP, KCNJ5, ALDOC, AKT3, DENND6B, LILRB2, MBOAT1, HRH2, LCN12, CLDN10, ASXL3, ARL13A, MAS1, CDK15, CXCL5, PROX1, SRSF10, DMGDH, TRABD2B, ADSS1, PSAT1, MYO15B, UBA7, PLCL1, FBLN5, SERPINB1, FAP, IQCJ-SCHIP1, PLCG2, GCNT4, CFAP299, PLAGL1, EPHB6, DLEC1, FRMD4A, POPDC1, CDH11, TBC1D10C, TMEM35A, TAC4, EBF1, NKD2, PGGHG, ZNF713, BMF, FGF11, ADIPOQ, ZIC2, SRRM4, FLI1, PAX4, PDE4D, AHNAK2, GLIS3, SULF2, CDH8, POPDC2, ACTG2, VASH1, SMIM10L2B, RHOXF2B, GRIA4, KCNB1, PTPRR, MAML2, SPAG8, TMEM130, ATP10D, ANKRD37, MARCHF4, TLR2, UGT1A3, MT-CO2, RGS16, PPFIA4, CLDN14, BTLA, MAP3K14, SCYGR4, S100A6, PLCXD3, SPSB1, H3C8, LRRN1, PRDM14, CD24, PTCHD4, KRTAP5-1, PLAG1, HEMGN, KCNMB1, SERPINA3, HIVEP3, GPRC5A, RAB40AL, ACOX2, RGPD4, RAB3C, IGLON5, LPAR4, GAL3ST4, IGF2BP2, SRPX2, RNF215, PCDH15, PRDM9, SCN2A, PPARGC1A, DAPK2, OR2A4, BCL2L2-PABPN1, STC2, RASL12, PCDH9, OR10S1, MDGA1, RHBDL1, PM20D1, PCDHB13, MINDY4, CTH, PAK6, SCN3A, SLC6A19, BACH2, RUNX1T1, C8G, IQSEC2, ZEB2, SLC7A11, FGF9, GPR21, SAT1, TMEM45A, OR2V2, EDN2, SIX3, SYNPO2L, DNAJC15, RAB34, PTCHD1, XYLT1, PNLIPRP1, SEMA6C, KRT80, CADM1, TCF4, TTBK1, MT-ND1, FASLG, IL36RN, ZNF619, SPEG, TNIP3, ZBTB20, CDH19, C10orf53, CXCR5, DIO2, RABL2A, HNRNPA3, ZNF366, RHBDL2, TMEM74B, TP53TG3C, PCDHB16, CLVS2, PABPN1, ST18, TUBB3, GXYLT2, SLC1A4, VCAN, GAGE13, ASCL1, CREB5, CFAP45, DLX6, NLGN4Y, TARM1, ACTC1, LIN7B, SLCO4C1, ITGBL1, KCNIP3, TBC1D3I, NEXMIF, CLU, PRRG3, BMP4, FAM167A, RSRP1, PDE3A, GPR143, ISL2, SMTNL2, TBX15, IGFBP3, SLITRK2, SLC4A1, MSANTD2, IL7R, HEPACAM, SACK1E, GLRX, OR7A17, TRIM2, BRME1, BCAT1, GABRB2, LHX9, KL, ITGAX, CFAP69, OR9Q2, CPO, ACP4, UBE2D4, NRG1, ADD2, ADCYAP1R1, IRAK1BP1, EPHA7, INO80D, FGF18, PLK2, ULBP2, SP5, LRRC69, TMPRSS4, DNAJC6, FAM163A, ALDH1A1, RSPH6A, CA9, SLC12A5, CCNI2, DOK6, PPM1N, PAX5, DPYSL5, FOXF1, SYT17, GAPDH, SPRED2, MT-ND4, ADCYAP1, GABRG3, SLC4A3, ANKRD1, ANKS1B, RSPO1, LDB3, CADM3, TSHZ3, FBN2, TNFSF13B, SPRED3, STC1, PCSK9, PTCH2, GAGE12G, NPIPA9, MT-ND5, MT-ND4L, ATP5MGL, GRIA3, SCN1A, NOG, ARPC4-TTLL3, ST8SIA3, PABPC1L2A, PDGFA, OR51I2, NPTXR, KIAA1549L, MT-ATP6, ZNF536, ANKS4B, PRSS1, CACNG2, EPB41L3, VSNL1, GLRA2, ELAVL3, MACC1, TLE4, ELAVL4, UGT1A7, H3-5, RIMBP3C, FKRP, RGL4, EDA2R, PSAPL1, GLS, CYP4F2, SHANK1, CNTN2, SHOX, CD3G, ID4, ASPN, RUNX3, FER1L6, SKIDA1, ST8SIA1, SHROOM4, STARD8, BNIP3, HSPB8, VAMP7, KCNJ15, NRP2, PLEKHG4B, CDC14A, COL3A1, ZFP92, FAM180B, COL12A1, GPR149, FGF23, INHBE, ZNF439, OPTN, HOXA9, ADRA1B, PCK2, LRAT, NRBP2, TNC, PLD1, OR10A2, KCNJ10, ADM2, SSX5, AK7, ICAM3, VGLL3, SIX1, STAT6, PRRX1, PRKAA2, MT-ND2, SPAG17, OPRM1, PCDHB1, MBNL2, GABBR2, PLEKHG1, CDC50B, C1QTNF1, ZEB1, CERS3, H1-4, PAQR7, SPARCL1, CSF2, EXD3, GALR1, NPTX1, SCN8A, MINAR2, EPHB2, FGF10, C6orf141, MOBP, PRKCB, SLC30A3, ASNS, TMEM132B, MT-CO1, GRID1, LOC102724594, KCNK10, FRMPD1, CYP1A1, MYCBPAP, CNFN, MYO1F, DOCK11, GIMAP1, PTGS1, FCRL5, CDH6, OR2A12, LHFPL6, ABCC2, POSTN, FST, CAMTA1, C10orf71, CDH26, RGL3, CCND2, MSI1, CD19, BRINP3, NR2F1, KCNA2, MTHFD1L, SLC8A1, MROH7, RD3, PIK3CA, POTEI, COL9A1, RIPOR2, ZNF302, TDRD1, SRF, TNS1, SLC9A9, TMEM271, FOXP2, GPR85, AUTS2, SLC34A3, GBP2, PAX6, SYT14, SLC14A1, SMIM33, BBC3, GUCY1A2, SDAD1, FAM107A, MT-CO3, ZNF415, OR2AG1, SAMD9, EIF3C, FGF21, RGS2, FUT3, TAS2R30, APOBEC3D, PDE10A, PLP1, GLI2, ANKRD52, TEAD2, SCD, DDIT3, ALS2CL, CHST5, AKAP17A, SOX11, FBXO48, EGR3, NIBAN1, OR4P4, APOBEC3F, CMKLR2, ACVR1C, TRPC3, SLC2A1, FAM177B, MLLT10, MTUS2, SMAD7, COL1A1, RCAN2, MEF2C, LUC7L2, RHOBTB1, CHST15, FOXI2, P3H2, PABPC3, CACNG3, GGT6, GPX6, MTHFD2, PDE7B, ADH1C, MGAT4C, PCDH10, PRSS2, OR8B8, MT-CYB, SSX2B, ITGB4, NPNT, ACKR2, CD93, TRIB3, SLC8A3, NOVA2, TREML2, GRIN2B, MMP2, CD300E, ERP27, LINGO1, ZNF556, HSD3B1, HCLS1, PCDHGA10, TECRL, TEKT4, MAP3K3, KLHDC7B, BHLHE22, RASL11A, PSG1, CREB3L1, ETV5, PAPPA, CD28, SCRG1, GLRA3, ZNF660, GNAO1, C11orf21, MAST1, GPATCH8, CDH2, NOS1, GOLGA6L1, FFAR2, CLEC2B, CCNO, FUT9, MICAL1, PCK1, GNAQ, PPP1R12B, PMP2, CCNT2, JAZF1, NRP1, CACNA1G, MECOM, HECW1, HNF4A, OLIG2, PDE1C, CPLX2, LANCL3, GPR26, TRIM34, CD180, GFRA1, LAMA4, KCNJ6, LBH, CHAC1, SEMA3B, NPAS2, RBMS1, AOX1, PRG4, DPYD, KLHL6, KRT26, SRSF5, STXBP6, LRTM1, TNR, COL11A1, BICC1, CHRM3, ADAMTS6, SPRY2, BTBD9, ADRB3, LURAP1, SLITRK4, MROH6, NECAB1, GABRA1, CAMK2B, KRTAP4-16, ZBTB7C, PURG, BCL11B, INSYN2A, FIBIN, PDE2A, PODN, TFCP2, GDPGP1, SNTN, ANKUB1, MCF2, SLC17A4, EPHA4, TPPP3, GFRA2, CYP26A1, ABTB1, KLF7, TRERF1, GDF6, ABCG1, GREM1, CD84, FAM135A, SHC2, TMSB4X, SLC25A48, ZDHHC22, BOC, SGCD, LMNTD2, ANXA13, ZNF423, AHRR, NWD1, KCNT2, CSNK1A1L, CYLC2, LGALS1, CHRM2, LIX1, KLF15, AKAP12, HOXB5, NTNG2, SLC22A9, SETD5, NPR3, LAMB4, DAPP1, MLN, SEMA3A, DHRS3, DTNA, PARP6, RGPD1, CRB1, JHY, FOXD4L4, CNIH3, SIM1, ICAM2, BAZ2B, FOSB, DTX3, KITLG, BMP5, UPB1, GOLGA6L22, H2AC13, BTN3A3, PRTFDC1, ITIH4, ZNF521, PLA2G4D, SLC6A9, NCAM1, PAG1, CABP5, MMP14, SNCAIP, BEST1, C9orf153, MFAP5, SYT5, PDK1, JAKMIP2, GSG1L, NHEJ1, DDIT4, GAD2, RNF182, DLG4, CD40LG, CCDC74A, SLITRK6, DMD, PLXNA4, RIMS2, LYPD4, FHL1, BGN, PLXNC1, MEIS3, CLEC3B, SOX5, SOX9, ARK2C, RANBP3L, TNFRSF13C, KCNK2, LUC7L, GDF15, TFAP2B, NSG1, SYNPO, CACNA1A, MCEMP1, GPR158, BIRC3, CNN3, WNT4, ZFYVE28, MEGF6, APOA2, FCRLA, ARHGAP9, NPIPA7, LRP4, CFAP107, LTF, LDLRAD4, SAMD11, ARSA, FCN1
